Paper: PMC5190123
Source: Rummagene, which extracts columns of genes from supplementary tables. Genes are given as human symbols even where the study used another organism, and not in the table's order.

Column: oncotarget-07-44621-s003.docx-0-Annotated_gene
Caption: As shown in **Supplementary Table S2**
Genes (157): ABCC8, ABHD6, ACAD10, ADAMTS1, ADAMTS5, ADARB2, ADH1A, ADH1B, ADH1C, ADH4, ADH6, ADH7, AGBL4, AGR3, AHDC1, ALCAM, ALDH2, AMPH, ANP32A, ARAP2, ARHGEF10L, ATF1, ATXN2L, AXDND1, BARX1, BCAT1, BPTF, BRAP, BRINP3, C4orf33, CACNG6, CADM2, CBLN1, CCDC117, CDC42EP3, CDH17, CHEK2, CLN3, CLYBL, COL22A1, CPZ, CRTC1, CSNK1A1, CUBN, CYRIA, DGKH, DIP2B, DNAH11, DOCK2, DOCK9, DOK5, DTNA, ECPAS, EDNRA, ELAVL2, ERC2, ESRRG, FABP5, FADS1, FADS2, FAM167A, FGFR2, FKBP1A, FN1, FOXP1, FZD10, GALNT13, GATA6, GNAI2, GRM3, HAP1, HEATR3, HECTD4, HECW1, HLA-A, HLA-DPA1, HLA-G, HORMAD2, IGFBP2, IKZF3, IL18R1, IL1RAP, IL6, IRF2BP2, IRX1, ITGA6, JAZF1, KANK1, KHDRBS2, LGR4, LRATD2, MCC, MTAP, MTHFR, MTMR3, MUC4, NAALADL2, NBPF4, NRXN1, OCA2, OSMR, PABPC4L, PCDH7, PDE4D, PDGFC, PEBP4, PES1, PGBD5, PHB1, PLCE1, PLPP3, POSTN, PPP1R14A, PRLHR, PTPDC1, PTPN2, PTPN20, PTPRM, RBMS3, RUNX1, SCLT1, SEL1L, SEMA5B, SEMA6D, SGF29, SLC44A5, SLC52A3, SMG6, SPARCL1, SPNS1, SQOR, SREBF2, ST6GAL1, ST6GAL2, SULT1A1, TBL2, TCF4, TFDP1, TGFB2, THOC5, TLE4, TLR1, TMC1, TRPC4, TSHZ1, TSPAN11, TXNRD3, UGT2B7, UNC5CL, USP18, VCAN, WWOX, XBP1, XRCC4, ZC3H7B, ZFAND5, ZIC1
